Paper: PMC10967201 (part 1 of 2)
Gene lists read by software from the paper's tables and supplementary files (Rummagene). Names were converted to human gene symbols, whatever the organism studied; row order is not kept.

Column: 11689_2024_Article_9528.nxml-Table_2-Gene
Genes (39): ARSA, ARX, ATP1A3, ATP7A, CDKL5, CHD1, CTBP1, DEPDC5, DYRK1A, FBXL4, FOXG1, GABRB3, GLRA1, GNB1, KCNA2, KCNC1, KCNQ2, KCNT1, KDM1A, KMT2A, KMT2C, KMT2D, MACF1, MECP2, NPC1, NPRL3, PAFAH1B1, PAH, PTPN11, SCN1A, SCN2A, SLC35A2, STXBP1, SYNGAP1, TGFBR1, TLK2, TREX1, TRRAP, WDR45

Column: 11689_2024_9528_MOESM1_ESM.xlsx-Sheet1-A4GALT
Genes (1469): AAAS, AARS2, AASS, ABAT, ABCB11, ABCB4, ABCB7, ABCC8, ABCD1, ABCD3, ABCD4, ABCG5, ABCG8, ABHD5, ACAD8, ACADM, ACADS, ACADSB, ACADVL, ACAT1, ACBD5, ACER3, ACOX1, ACOX2, ACP5, ACSF3, ACTA1, ACTA2, ACTB, ACTG1, ACY1, ADA, ADAR, ADCY3, ADCY5, ADD3, ADGRG1, ADK, ADNP, ADSL, ADSS1, AFF4, AFG3L2, AGA, AGAP1, AGK, AGL, AGRN, AGXT, AHCY, AHDC1, AHI1, AIFM1, AIMP2, AKT2, AKT3, ALAD, ALAS2, ALDH18A1, ALDH3A2, ALDH4A1, ALDH6A1, ALDH7A1, ALDOA, ALDOB, ALG13, ALG2, ALG3, ALG6, ALG9, ALMS1, ALPL, ALS2, ALX1, ALX3, ALX4, AMACR, AMER1, AMH, AMHR2, AMPD1, AMPD2, AMT, ANK3, ANKRD11, ANKS6, ANO3, ANO5, ANOS1, AP1S1, AP1S2, AP2M1, AP3B2, AP4B1, AP4M1, AP4S1, APC2, APRT, APTX, ARCN1, ARFGEF2, ARG1, ARHGAP31, ARHGEF15, ARHGEF9, ARID1A, ARID1B, ARL13B, ARL6IP1, ARNT2, ARSA, ARSB, ASAH1, ASL, ASNS, ASPA, ASPM, ASS1, ASXL1, ASXL2, ATIC, ATP13A2, ATP2A1, ATP2A2, ATP5F1A, ATP5F1D, ATP5F1E, ATP6AP1, ATP6AP2, ATP6V1A, ATP6V1E1, ATP7A, ATP7B, ATP8A2, ATPAF2, ATRN, ATRX, AUH, AXL, B3GALNT2, B3GALT6, B3GAT3, B3GLCT, B4GALNT1, B4GALT1, B4GALT7, B4GAT1, B9D1, B9D2, BAAT, BAG3, BBIP1, BBS1, BBS10, BBS12, BBS2, BBS4, BBS5, BBS7, BCAP31, BCAT2, BCKDHA, BCKDHB, BCKDK, BCL11B, BCOR, BCS1L, BDNF, BICD2, BIN1, BLK, BLVRA, BMP4, BOLA3, BRAF, BRAT1, BRD4, BSCL2, BSND, BTD, C12orf57, C1GALT1C1, C1QBP, C2CD3, CA5A, CACNA1E, CACNA1H, CACNA2D2, CAD, CAMK2B, CAMTA1, CANT1, CAPN1, CAPN3, CARS2, CASK, CASQ1, CASR, CAV3, CBL, CBS, CBX2, CC2D2A, CCDC141, CCDC78, CCDC88A, CCDC88C, CCM2, CCND2, CCNQ, CCT5, CD320, CDAN1, CDK5, CDKL5, CDKN1C, CDON, CEP104, CEP120, CEP164, CEP290, CEP41, CEP89, CERS1, CFAP418, CFL2, CHAT, CHCHD10, CHCHD2, CHD2, CHD4, CHD7, CHD8, CHIT1, CHKB, CHMP1A, CHMP2B, CHRNA1, CHRNA2, CHRNA4, CHRNB1, CHRNB2, CHRND, CHRNE, CHST14, CHST3, CHST6, CHSY1, CIT, CIZ1, CKAP2L, CLCN1, CLCN2, CLCN4, CLCN5, CLCN6, CLCN7, CLDN1, CLDN16, CLDN19, CLN3, CLN5, CLN6, CLN8, CLP1, CLPB, CLPP, CLPX, CLTC, CNNM2, CNOT1, CNOT3, CNTN1, CNTN2, CNTNAP1, CNTNAP2, COA3, COA5, COA6, COA7, COASY, COG1, COG2, COG4, COG5, COG6, COG7, COG8, COL12A1, COL13A1, COL18A1, COL4A1, COL6A1, COL6A2, COL6A3, COLGALT1, COLQ, COPA, COPB2, COQ2, COQ4, COQ6, COQ7, COQ8A, COQ8B, COQ9, COX14, COX15, COX20, COX6A1, COX6B1, COX7B, COX8A, COXFA4, CPE, CPLANE1, CPLX1, CPOX, CPS1, CPT1C, CPT2, CRADD, CRAT, CREBBP, CRIPT, CRLF1, CRPPA, CRYAB, CSF1R, CSGALNACT1, CSPP1, CTBP1, CTC1, CTNNB1, CTNS, CTSA, CTSD, CTSF, CTSK, CUBN, CUL3, CUL4B, CYB5A, CYB5R3, CYC1, CYCS, CYFIP2, CYP11B1, CYP27A1, CYP2U1, CYP7A1, CYP7B1, D2HGDH, DAG1, DARS1, DARS2, DBH, DBT, DCAF17, DCDC2, DCHS1, DCTN1, DCX, DDHD1, DDHD2, DDOST, DEAF1, DEGS1, DES, DGKZ, DGUOK, DHCR24, DHCR7, DHDDS, DHFR, DHH, DHODH, DHTKD1, DHX37, DIAPH1, DISP1, DLAT, DLD, DLL1, DLL4, DMD, DMP1, DMRT1, DNA2, DNM2, EDNRA, EDNRB, EEF1A2, FCSK, FIG4, FKBP14, FKRP, FKTN, FLNA, FLRT3, FLVCR2, FOXA2, FOXG1, FOXH1, FOXP1, FOXP3, FOXRED1, FRAS1, FREM2, FSHB, FTCD, FTL, FUCA1, FUT8, FXYD2, G6PC1, G6PC3, G6PD, GAA, GABBR2, GABRA2, GABRB2, GABRB3, GABRD, GABRG2, GALE, GALK1, GALNS, GALNT3, GALT, GAMT, GAN, GANAB, GAS1, GATA1, GATA4, GATA6, GATAD2B, GATM, GBA2, GBE1, GCDH, GCGR, GCK, GCLC, GDAP1, GFAP, GFER, GFM1, GJA1, GJB1, GLA, GLB1, GLDC, GLI2, GLIS3, GLRA1, GLRB, GLRX5, GLUL, GLYCTK, GM2A, GMNN, GMPPA, GMPPB, GNA13, GNAL, GNAO1, GNAS, GNB1, GNE, GNMT, GNPTAB, GNPTG, GNRH1, GNRHR, GNS, GORAB, GOSR2, GOT2, GPAA1, GPHN, GPR101, GPR88, GPSM2, GRHL3, GRHPR, GRIA3, GRID2, GRIN1, GRIN2A, GRIN2B, GRIN2D, GRM7, GRN, GSS, GTF2H5, GTPBP2, GTPBP3, GUF1, GUSB, GYG2, GYS1, GYS2, H6PD, HACD1, HACE1, HADH, HADHA, HADHB, HARS1, HARS2, HCCS, HCFC1, HCN1, HDAC8, HEPACAM, HERC1, HESX1, HEXA, HEXB, HGD, HGSNAT, HIBCH, HIKESHI, HIVEP2, HK1, HLCS, HMBS, HMGCL, HMGCS2, HNF1A, HNF1B, HNF4A, HNRNPA2B1, HNRNPDL, HNRNPK, HNRNPU, HOGA1, HOXA13, HPCA, HPD, HPRT1, HRAS, HS6ST1, HSD17B10, HSD17B3, HSD17B4, HSD3B2, HSD3B7, HSPD1, HTRA1, HTRA2, HUWE1, HYAL1, IARS1, IBA57, IDH2, IDH3A, IDH3B, IDUA, IER3IP1, IFIH1, IFT172, IFT27, IFT56, IFT74, IGF1R, IGSF10, IL17RD, IL1RAPL1, IMPDH1, INPP5E, INS, INSR, INVS, IQSEC2, IREB2, IRF6, IRX5, ISCA1, ISCA2, ISCU, ITCH, ITGA7, ITM2B, ITPA, IVD, JAG1, JAGN1, JAM3, JMJD1C, KARS1, KAT6A, KAT6B, KATNB1, KATNIP, KBTBD13, KCNA1, KCNA2, KCNB1, KCNC1, KCND2, KCNH1, KCNH2, KCNH5, KCNJ10, KCNJ11, KCNJ2, KCNJ6, KCNK4, KCNMA1, KCNQ2, KCNQ3, KCNQ5, KCNT1, KCTD17, KCTD7, KDM5C, KIAA0586, KIAA0753, KIDINS220, KIF11, KIF12, KIF1C, KIF2A, KIF5A, KIF7, KISS1, KISS1R, KL, KLB, KLF11, KLHL40, KLHL41, KLHL7, KLK7, KMT2A, KMT2B, KMT2D, KPNA7, KRAS, KRIT1, KSR2, L1CAM, L2HGDH, LAGE3, LAMA1, LAMA2, LAMB1, LAMC3, LAMP2, LARGE1, LARS1, LARS2, LDB3, LDHA, LEP, LEPR, LETM1, LFNG, LGI1, LHCGR, LHX3, LHX4, LIAS, LIPA, LIPT1, LIPT2, LMBRD1, LMNA, LMNB1, LMNB2, LMOD3, LONP1, LPIN1, LRPPRC, LRRK2, LSR, LYRM7, LYST, LZTFL1, LZTR1, MAG, MAGEL2, MAGT1, MAMLD1, MANBA, MAOA, MAP2K1, MAP2K2, MAP3K1, MAP3K20, MAPT, MARS2, MAST1, MAT1A, MATR3, MBTPS1, MC3R, MC4R, MCCC1, MCCC2, MCEE, MCOLN1, MDH2, MECP2, MECR, MED12, MED13L, MED17, MED25, MEF2C, MEGF10, MFN2, MFSD2A, MFSD8, MGAT2, MGME1, MGP, MICU1, MIPEP, MKKS, MKS1, MLC1, MLYCD, MMAA, MMAB, MMACHC, MMADHC, MMP14, MMUT, MNX1, MOCOS, MOCS1, MOCS3, MOGS, MORC2, MPC1, MPDU1, MPI, MPLKIP, MPV17, MPZ, MRAP2, MRE11, MRPL12, MRPL3, MRPL40, MRPL44, MRPS14, MRPS16, MRPS2, MRPS22, MRPS23, MRPS34, MRPS7, MSMO1, MTFMT, MTHFD1, MTHFS, MTM1, MTO1, MTOR, MTPAP, MTR, MTRR, MTTP, MUSK, MVK, MYH2, MYH3, MYH7, MYL2, MYO18B, MYO5B, MYORG, MYOT, MYPN, NAA10, NAA15, NACC1, NADK2, NAGA, NAGLU, NAGS, NANS, NAXD, NAXE, NBAS, NDE1, NDP, NDRG1, NDUFA1, NDUFA10, NDUFA11, NDUFA12, NDUFA13, NDUFA2, NDUFA6, NDUFA9, NDUFAF1, NDUFAF2, NDUFAF3, NDUFAF4, NDUFAF5, NDUFAF6, NDUFAF7, NDUFB10, NDUFB3, NDUFB8, NDUFB9, NDUFS1, NDUFS2, NDUFS3, NDUFS4, NDUFS6, NDUFS7, NDUFS8, NDUFV1, NDUFV2, NECAP1, NEDD4L, NEK1, NEK8, NEU1, NEUROD1, NEUROG3, NEXMIF, NF2, NFE2L2, NFIX, NFS1, NFU1, NGLY1, NHLRC1, NHS, NIPA1, NKX2-1, NKX2-2, NKX6-2, NLGN2, NNT, NODAL, NONO, NOTCH1, NOTCH3, NPC1, NPC2, NPHP1, NPHP3, NPHP4, NPRL3, NPY, NR0B1, NR0B2, NR1H4, NR2F1, NR3C1, NR5A1, NRAS, NRXN1, NSD1, NSD2, NSMF, NSUN3, NT5C2, NT5C3A, NTRK2, NUBPL, NUP62, NUS1, OCRL, OGDH, OGT, OPA1, OPA3, OPHN1, OPLAH, OPTN, ORAI1, OSGEP, OTC, OTX2, OXCT1, PACS2, PAFAH1B1, PAH, PAK3, PALM, PANK2, PARK7, PARS2, PAX1, PAX4, PAX6, PC, PCBD1, PCCA, PCCB, PCDH12, PCDH19, PCGF2, PCK1, PCK2, PCSK1, PDCD10, PDE10A, PDE4D, PDE6D, PDGFB, PDGFRB, PDHA1, PDHB, PDHX, PDK3, PDP1, PDSS2, PDX1, PDYN, PET100, PEX10, PEX11B, PEX12, PEX13, PEX14, PEX16, PEX19, PEX2, PEX26, PEX3, PEX6, PEX7, PFKM, PFN1, PGAM2, PGAP1, PGAP2, PGAP3, PGM3, PHEX, PHF21A, PHF6, PHGDH, PHKA1, PHKA2, PHKB, PHKG2, PHYH, PIGA, PIGC, PIGG, PIGL, PIGM, PIGN, PIGO, PIGP, PIGQ, PIGT, PIGU, PIGV, PIGW, PIGY, PIK3AP1, PIK3C2A, PIK3R2, PINK1, PITRM1, PLA2G6, PLAA, PLCB1, PLCB4, PLD3, PLEC, PLEKHG2, PLP1, PLPBP, PLXNA1, PLXNA2, PMM2, PMP22, PMPCA, PMPCB, PNKD, PNKP, PNP, PNPLA2, PNPLA6, PNPLA8, PNPO, PNPT1, POFUT1, POGLUT1, POLG, POLG2, POLR1A, POLR1C, POLR1D, POLR3A, POLR3B, POMC, POMGNT1, POMGNT2, POMK, POMT1, POMT2, POP1, POR, PPA2, PPARG, PPM1D, PPM1F, PPM1K, PPOX, PPP1CB, PPP1R12A, PPP1R15B, PPP2R5D, PPP3CA, PPT1, PQBP1, PRDM8, PRDX1, PREPL, PRF1, PRICKLE1, PRICKLE2, PRKAR1A, PRKCSH, PRKRA, PRMT7, PROK2, PRRT2, PRUNE1, PSAP, PSAT1, PSEN1, PSEN2, PSMC3IP, PTCH1, PTPN11, PTPN23, PTS, PURA, PUS1, PUS3, PYCR2, PYGL, PYGM, QDPR, QRSL1, RAB11A, RAB11B, RAB18, RAB23, RAB3GAP1, RAB3GAP2, RAD21, RAF1, RAI1, RALA, RAPSN, RBCK1, RBFOX1, RBFOX3, RBM10, RBPJ, REEP1, REEP2, RFX6, RIN2, RINT1, RIT1, RMND1, RNASEH2A, RNASEH2B, RNASEH2C, RNASET2, RORB, RPIA, RPN2, RPS28, RPS6KA3, RPS6KC1, RRM2B, RSPO1, SCN3A, SCN4A, SCN5A, SCN8A, SCN9A, SCO1, SCO2, SCP2, SCYL1, SDCCAG8, SDHAF1, SDHB, SDHD, SEC23A, SEC23B, SEC24D, SEMA3A, SEPSECS, SERAC1, SERPINI1, SETBP1, SETD2, SETD5, SETX, SF3B4, SFXN4, SGCA, SGCB, SGCD, SGCG, SGSH, SH2B1, SH3TC2, SHH, SHOC2, SHPK, SIL1, SIM1, SIN3A, SIRT1, SIX3, SLC10A2, SLC10A7, SLC12A1, SLC12A2, SLC12A3, SLC12A5, SLC12A6, SLC13A3, SLC13A5, SLC16A1, SLC16A2, SLC17A5, SLC18A2, SLC18A3, SLC19A1, SLC19A2, SLC19A3, SLC1A2, SLC1A3, SLC1A4, SLC20A2, SLC22A5, SLC25A1, SLC25A12, SLC25A13, SLC25A15, SLC25A19, SLC25A20, SLC25A21, SLC25A22, SLC25A3, SLC25A32, SLC25A38, SLC25A4, SLC25A42, SLC25A46, SLC26A2, SLC27A5, SLC2A1, SLC2A2, SLC30A10, SLC33A1, SLC34A1, SLC34A3, SLC35A1, SLC35A2, SLC35A3, SLC35C1, SLC35D1, SLC37A4, SLC39A14, SLC39A8, SLC3A1, SLC46A1, SLC51B, SLC52A1, SLC52A2, SLC52A3, SLC5A1, SLC5A7, SLC6A1, SLC6A19, SLC6A3, SLC6A5, SLC6A8, SLC6A9, SLC7A13, SLC7A9, SLC9A1, SLC9A7, SMARCA4, SMARCB1, SMARCE1, SMC1A, SMC3, SMCHD1, SMN1, SMN2, SMPD1, SMPX, SMS, SNAP25, SNAP29, SNCA, SNRPB, SNX27, SOD1, SON, SOS1, SOS2, SOX10, SOX11, SOX2, SOX3, SOX9, SPART, SPAST, SPECC1L, SPEG, SPG11, SPG21, SPG7, SPR, SPRED1, SPRY4, SPTAN1, SPTBN2, SQSTM1, SRA1, SRCAP, SRD5A2, SRD5A3, SRY, SSR3, SSR4, ST3GAL3, ST3GAL5, STAC3, STAG1, STAG2, STAMBP, STAR, STAT1, STAT2, STIL, STIM1, STN1, STRADA, STT3A, STT3B, STUB1, STX11, STX1B, STXBP1, SUCLA2, SUCLG1, SUMF1, SUOX, SURF1, SYN1, SYNE1, SYNGAP1, SYNJ1, SYT2, SZT2, TAC3, TACO1, TACR3, TAF1, TAF6, TALDO1, TANGO2, TARDBP, TARS2, TAT, TAX1BP3, TBC1D20, TBC1D7, TBCD, TBCK, TBK1, TBX1, TCAP, TCF20, TCF4, TCN1, TCN2, TCOF1, TCTN1, TCTN2, TCTN3, TECPR2, TELO2, TFAM, TFG, TFR2, TGDS, TGIF1, TGM6, TH, THAP1, THAP11, TIA1, TIMM50, TIMM8A, TIMMDC1, TJP2, TK2, TMEM106B, TMEM126A, TMEM126B, TMEM138, TMEM165, TMEM216, TMEM231, TMEM237, TMEM240, TMEM67, TMEM70, TMTC3, TNK2, TNNT1, TNPO3, TOE1, TOP1MT, TOP3A, TOR1A, TOR1AIP1, TP53RK, TPI1, TPK1, TPM2, TPP1, TRAK1, TRAP1, TRAPPC11, TRAPPC12, TRAPPC2, TRAPPC3, TRAPPC6B, TRAPPC9, TREM2, TREX1, TRIM32, TRIM8, TRIP11, TRIT1, TRMT10A, TRMT10C, TRMT5, TRMU, TRNT1, TRPC3, TRPM6, TRRAP, TSC2, TSEN2, TSEN34, TSEN54, TSPYL1, TSR2, TTBK2, TTC19, TTC21B, TTC8, TTPA, TTR, TUBA1A, TUBA8, TUBB2B, TUBB3, TUBB4A, TUBGCP6, TUFM, TUSC3, TWIST1, TWIST2, TWNK, TXN2, TYMP, TYROBP, UBE2A, UBE3A, UBQLN2, UBR1, UCHL1, UCP2, UCP3, UFM1, UGT1A1, UMOD, UMPS, UNC13D, UNC80, UPB1, UQCC2, UQCC3, UQCRB, UQCRC2, UQCRQ, UROD, UROS, USP7, USP9X, UTP4, VAC14, VAMP1, VAPB, VARS2, VCP, VDR, VIPAS39, VLDLR, VMA12, VMA21, VPS11, VPS13B, VPS13D, VPS33A, VPS33B, VPS35, VPS37A, VRK1, WARS2, WASHC5, WDPCP, WDR11, WDR45, WDR62, WDR73, WDR83OS, WFS1, WNT4, WNT9B, WT1, WWOX, XDH, XK, XPNPEP3, XPR1, XYLT1, XYLT2, YARS1, YARS2, YME1L1, YWHAE, YWHAG, ZBTB18, ZBTB20, ZC4H2, ZDHHC9, ZEB2, ZFP57, ZFPM2, ZFR, ZFYVE26, ZIC1, ZIC2, ZMYND11, ZNF143, ZNF335, ZNF423

Column: 11689_2024_9528_MOESM2_ESM.xlsx-Diagnosed-Gene
Genes (444): AARS1, AARS2, ABCA1, ABCA2, ABCC2, ACADM, ACADS, ACADVL, ACP5, ACTA2, ADAR, ADCY5, ADSL, AGXT, AHI1, AKT3, ALDH3A2, ALDH7A1, ALG1, AMACR, AMH, AMPD1, AMPD2, AMT, ANK3, ANKRD11, ANO3, AP4B1, AP4E1, AP5Z1, ARHGAP31, ARHGEF15, ARID1B, ARNT2, ARSA, ARX, ASPM, ASXL1, ATM, ATP1A2, ATP1A3, ATP6V0A2, ATP7A, ATP7B, ATPAF2, ATRN, AXL, B3GALNT2, B4GALT7, BCAT2, BMP4, BTD, C19orf12, CACNA1B, CACNA1H, CAD, CARS2, CASR, CC2D2A, CCDC88C, CDKL5, CDON, CEP290, CERS1, CERT1, CFTR, CHAT, CHD1, CHD2, CHD4, CHIT1, CHMP1A, CHMP2B, CHRNA4, CLCN4, CLN6, CLN8, CLTC, CNOT3, CNTNAP1, CNTNAP2, COASY, COG5, COL18A1, COL4A1, COL4A2, COQ2, COQ4, COQ8A, COX15, COX6A2, COX8A, CPLANE1, CPLX1, CPS1, CRAT, CREBBP, CTBP1, CTC1, CTNS, CTSA, CTSD, CYP11A1, CYP7B1, D2HGDH, DAG1, DBH, DCHS1, DDC, DDHD1, DEPDC5, DGKZ, DIAPH1, DMXL2, DNAH11, DNAH9, DNM1L, DNM2, DOCK6, DOCK7, DPYD, EFTUD2, EIF2B2, EIF2B5, ELAC2, ELOVL5, EMC1, EPB41L1, EPG5, EPRS1, ERCC2, ERCC3, ERCC8, ERLIN2, ERMARD, ESR2, EVC, EVC2, EXOSC3, FASN, FAT2, FAT4, FBXL4, FBXO11, FECH, FGFRL1, FH, FIG4, FKRP, FLNA, FLNB, FOXC1, FOXG1, FOXRED1, FRAS1, FREM2, GAA, GABRB2, GABRB3, GABRD, GABRG2, GALC, GALE, GALK1, GALT, GATAD2B, GATM, GBE1, GCDH, GFM2, GLA, GLDC, GLIS3, GLRA1, GLUL, GMPPB, GNB1, GPAA1, GPHN, GPSM2, GRIN1, GRN, GTPBP3, GUCY2D, GUF1, H6PD, HARS2, HCN1, HEPACAM, HERC1, HEXA, HK1, HMGCL, HTRA1, HTT, IDUA, IFIH1, IL36RN, INPP5E, IREB2, ISCA2, ITPA, ITPR1, JAM3, KAT6A, KCNA2, KCNB1, KCNC1, KCNJ10, KCNQ2, KCNQ3, KCNT1, KDM1A, KDM6A, KIF1A, KLB, KMT2A, KMT2C, KMT2D, KPNA7, KRIT1, LAMA1, LAMA2, LAMB1, LAMC3, LARGE1, LARS1, LETM1, LFNG, LHX3, LIAS, LIPT2, LMBRD1, LRP2, LRPPRC, LYRM7, MACF1, MANBA, MBD5, MECP2, MECR, MEGF8, MFRP, MICAL1, MLC1, MMAA, MOCS1, MRPL44, MTO1, MTRR, MVK, MYL11, MYORG, NAA10, NAA15, NADK2, NARS2, NAXD, NAXE, NBAS, NDUFA10, NDUFAF5, NDUFS1, NDUFS6, NDUFS7, NDUFV2, NEB, NECAP1, NEU1, NEXMIF, NF1, NGLY1, NOTCH1, NPC1, NPHP1, NPRL3, NRXN1, NSD2, PAFAH1B1, PAH, PANK2, PCCA, PCDH19, PCNT, PDE2A, PDYN, PEPD, PEX1, PEX10, PEX26, PGM3, PHGDH, PHKB, PIGA, PIGG, PIGN, PIGQ, PINK1, PITRM1, PLCB1, PLXNA2, PNKP, PNPT1, POLG, POLR1A, POLR3A, POLR3B, POMGNT1, POMK, POMT1, POR, PPT1, PRDM8, PRICKLE1, PRIMA1, PRKDC, PRNP, PRODH, PROKR2, PRX, PSAT1, PSEN1, PTPN11, PTPN23, QDPR, QRSL1, RAB3GAP2, RARS1, RBPJ, RELN, REPS1, RFT1, RIN2, RNASEH2C, RNF216, RTTN, RUSC2, SAMD9, SBDS, SCN1A, SCN2A, SCN4A, SCN5A, SCN9A, SCP2, SDHD, SEPSECS, SERAC1, SGCE, SGSH, SHH, SHPK, SIK1, SIN3A, SLC12A1, SLC12A5, SLC19A3, SLC25A1, SLC25A19, SLC25A22, SLC25A42, SLC35A2, SLC3A1, SLC46A1, SLC5A1, SLC6A19, SLC6A3, SLC6A5, SLC7A9, SMC3, SMPD1, SNAP29, SNRPB, SON, SOX10, SOX9, SPART, SPG11, SPG7, SPR, SPTBN2, SQSTM1, SRCAP, STIL, STX11, STXBP1, STXBP2, SUMF1, SYNE1, SYNGAP1, SYNJ1, SZT2, TACO1, TBC1D20, TBCD, TBCK, TCN2, TGFBR1, TLK2, TM4SF20, TMEM67, TMEM70, TOE1, TOP3A, TPP1, TRAPPC11, TRAPPC9, TREX1, TRMT10C, TRRAP, TSC2, TSEN34, TSEN54, TSFM, TUBA8, TUBGCP6, UBE3A, UBE3B, UGT1A1, UNC13D, UNC80, UPB1, USP45, USP9X, VARS2, VLDLR, VPS13A, VPS13B, VPS13D, VPS33A, VRK1, WARS2, WDPCP, WDR45, WDR62, WNT9B, WWOX, XPNPEP3, YME1L1, ZEB2, ZFYVE26, ZIC1, ZMYND11, ZNF335

Column: 11689_2024_9528_MOESM2_ESM.xlsx-Undiagnosed-Gene
Genes (1110): AARS1, AARS2, AASS, ABAT, ABCA1, ABCB7, ABCC8, ABCD1, ABCD3, ABCG5, ABCG8, ACACA, ACAD8, ACADM, ACADS, ACADVL, ACBD5, ACO2, ACSF3, ACY1, ADAMTS2, ADAR, ADCY5, ADD3, ADGRG1, ADGRV1, ADK, ADNP, ADSL, AFF4, AFG2A, AFG2B, AFG3L2, AGAP1, AGK, AGL, AHCY, AHDC1, AHI1, AIFM1, AIMP2, AKR1C4, ALDH18A1, ALDH3A2, ALDH4A1, ALDH5A1, ALDH6A1, ALDH7A1, ALDOA, ALDOB, ALG1, ALG11, ALG13, ALG6, ALG8, ALG9, ALMS1, ALS2, AMACR, AMH, AMHR2, AMPD1, AMPD2, AMT, ANK3, ANKRD11, ANKS6, ANO3, AP3B2, AP4B1, AP4E1, AP4M1, AP4S1, AP5Z1, APC2, APP, APRT, APTX, ARFGEF2, ARG1, ARHGAP24, ARHGAP31, ARHGEF15, ARHGEF18, ARID1A, ARID1B, ARNT2, ARSA, ARX, ASAH1, ASH1L, ASPA, ASPM, ASXL1, ASXL2, ATM, ATP13A2, ATP2A2, ATP5F1A, ATP6V0A2, ATP6V1B1, ATP7A, ATP7B, ATP8A2, ATPAF2, ATRN, ATRX, AXL, B3GALNT2, B3GALT6, B3GAT3, B3GLCT, B4GALNT1, B4GALT1, B4GAT1, BAG3, BBS9, BCAT2, BCKDHA, BCL11A, BCL11B, BCOR, BCS1L, BLK, BMP4, BPTF, BRAF, BRAT1, BRD4, BSCL2, BTD, C12orf57, C19orf12, C2CD3, CA5A, CACNA1A, CACNA1B, CACNA1C, CACNA1D, CACNA1E, CACNA1G, CACNA1H, CACNA2D2, CAD, CAMK2B, CAPN1, CARS2, CASK, CASR, CBS, CBX2, CC2D2A, CCDC141, CCDC88A, CCDC88C, CCM2, CCND2, CCNO, CD320, CDH23, CDK13, CDKL5, CDKN1C, CDON, CEP152, CEP164, CEP290, CEP89, CERS1, CFAP410, CFTR, CHD2, CHD4, CHD8, CHIT1, CHMP1A, CHRNA2, CHRNA4, CHST14, CHSY1, CIT, CLCN1, CLCN2, CLCN4, CLCN6, CLCNKB, CLDN1, CLDN16, CLN3, CLN5, CLN6, CLN8, CLP1, CLPB, CLTC, CNNM2, CNOT1, CNTN2, CNTNAP1, CNTNAP2, COA7, COA8, COASY, COG1, COG2, COG4, COG5, COG6, COG7, COL11A1, COL11A2, COL18A1, COL2A1, COL4A1, COL4A2, COL4A3, COL4A4, COL6A3, COPA, COPB2, COQ2, COQ4, COQ7, COQ8A, COQ9, COX10, COX15, COX20, COX6A1, COX6B1, CP, CPLANE1, CPLX1, CPOX, CPS1, CPT1A, CRAT, CREBBP, CRPPA, CRTAP, CSF1R, CSGALNACT1, CSPP1, CSTB, CTC1, CTDP1, CTNS, CTSA, CTSB, CTSD, CTSK, CUBN, CWC27, CYB5R3, CYP11B1, CYP1B1, CYP27A1, CYP27B1, CYP2R1, CYP7A1, D2HGDH, DAG1, DARS1, DARS2, DBH, DCAF17, DCHS1, DDHD2, DDOST, DEAF1, DENND5A, DEPDC5, DGKZ, DGUOK, DHCR7, DHDDS, DHFR, DHTKD1, DIAPH1, DISP1, DLAT, DLD, DLG4, DLL1, DLL4, DMD, DMXL2, DNA2, DNAJC12, DNM1, DNM1L, DNM2, DNMT3A, DOCK6, DOCK7, DONSON, DPF2, DPH1, DPM1, DPM2, DPM3, DPY19L2, DPYS, DUSP6, DYNC1H1, DYRK1A, DYRK1B, EARS2, EDNRB, EEF1A2, EFHC1, EGF, EGR2, EHMT1, EIF2B1, EIF2B3, EIF2B4, EIF2B5, ELOVL4, EMC1, EML1, ENPP1, ENTPD1, EP300, EPG5, EPHA4, EPM2A, EPRS1, ERCC1, ERCC2, ERCC3, ERCC4, ERCC6, ERCC8, ERLIN2, ERMARD, ESCO2, ESR2, ETFB, ETFDH, EVC, EVC2, EXOSC8, EXT2, EXTL3, F5, FA2H, FAH, FAM111A, FAM20C, FANCI, FARS2, FARSB, FASN, FASTKD2, FAT2, FAT4, FBLN5, FBXL4, FCSK, FDX2, FECH, FEZF1, FGD4, FGF12, FGFR1, FGFRL1, FH, FIG4, FKRP, FKTN, FLG, FLNA, FOXA2, FOXC1, FOXH1, FOXRED1, FRAS1, FREM2, FTCD, FTL, FUCA1, FUT8, G6PC1, G6PC3, GAA, GABBR2, GABRB1, GABRB2, GABRB3, GABRG2, GAD1, GALC, GALM, GALNT3, GALT, GAMT, GAN, GATA1, GATAD2B, GATM, GBA1, GBA2, GBE1, GCDH, GCGR, GCH1, GCLC, GDAP1, GFAP, GFM1, GFM2, GHR, GJA1, GJB2, GJC2, GLA, GLB1, GLDC, GLI2, GLIS3, GLRA1, GLRB, GLUD1, GLUL, GLYCTK, GMPPA, GMPPB, GNAS, GNRHR, GNS, GORAB, GOSR2, GPAA1, GPSM2, GPT2, GRHL3, GRHPR, GRID2, GRIN1, GRIN2A, GRIN2B, GRIN2D, GRM1, GRM7, GRN, GTPBP3, GUCY2D, GUF1, GYG2, GYS1, GYS2, H1-4, H6PD, HACE1, HADHB, HDAC8, HEPACAM, HERC1, HESX1, HEXA, HEXB, HFE, HGD, HGSNAT, HIBCH, HIKESHI, HK1, HLCS, HMCN1, HMGCL, HMGCS2, HNF1A, HNF4A, HPD, HS6ST1, HSD17B10, HSD17B4, HTRA1, HTT, HYAL1, IARS2, IBA57, IDH2, IDUA, IFIH1, IFT140, IFT172, IGSF10, IL17RD, IMPDH1, INPP5E, INSR, INTS8, IQSEC2, IRX5, ISCU, ITPA, ITPR1, JAG1, JAM3, JMJD1C, KANK1, KARS1, KATNB1, KATNIP, KCNA1, KCNC1, KCNC3, KCNH1, KCNH2, KCNH5, KCNJ10, KCNJ11, KCNK4, KCNMA1, KCNN3, KCNQ2, KCNQ3, KCNQ5, KCNT1, KCTD3, KCTD7, KDM6A, KIAA0586, KIAA1549, KIDINS220, KIF11, KIF1A, KIF2A, KIF5A, KIF7, KIFBP, KISS1, KISS1R, KLB, KLF11, KMT2A, KMT2B, KMT2C, KMT2D, KMT2E, KPTN, KRIT1, KRT18, L2HGDH, LAMA1, LAMA2, LAMA5, LAMB1, LAMC3, LARGE1, LARS1, LARS2, LBR, LCA5, LEPR, LETM1, LFNG, LHX3, LHX4, LIAS, LIPA, LIPE, LIPT1, LIPT2, LMBRD1, LMNB1, LMNB2, LONP1, LPIN1, LRP2, LRPPRC, LYRM4, LYRM7, LZTR1, M1AP, MACF1, MAG, MAGEL2, MAMLD1, MAN2B1, MANBA, MAPT, MARS2, MAST1, MBD5, MBTPS1, MCCC1, MCOLN1, MDH2, MED12, MED13L, MED17, MEFV, MEGF8, MFF, MFSD2A, MGAT2, MGP, MICAL1, MICU1, MIPEP, MITF, MLC1, MLYCD, MMAA, MMAB, MMACHC, MMADHC, MMUT, MOCOS, MOCS1, MOCS3, MOGS, MPI, MPLKIP, MPV17, MPZ, MPZL2, MRE11, MRPL44, MRPS22, MTFMT, MTHFR, MTO1, MTOR, MTR, MTRFR, MTRR, MTTP, MYBPC1, MYO5B, MYO7A, MYORG, NADK2, NAGA, NAGLU, NALCN, NARS2, NAXD, NAXE, NBAS, NBN, NDE1, NDRG1, NDUFA1, NDUFA10, NDUFA2, NDUFA6, NDUFA9, NDUFAF1, NDUFAF4, NDUFAF6, NDUFB11, NDUFB3, NDUFB8, NDUFB9, NDUFS1, NDUFS2, NDUFS3, NDUFS7, NDUFV1, NDUFV2, NEB, NECAP1, NEDD4L, NEFH, NEUROD1, NEUROG3, NEXMIF, NFASC, NFS1, NFU1, NGLY1, NHS, NIPA1, NIPBL, NKX2-2, NKX6-2, NOTCH1, NOTCH2, NOTCH3, NPC1, NPHP1, NPHP3, NPHP4, NPRL3, NR3C1, NRXN1, NSD1, NSD2, NSUN3, NT5C3A, NTNG2, NTRK2, NUBPL, NUP62, NUS1, OAT, OCLN, OCRL, OGDH, OPA1, OPHN1, OPLAH, OSGEP, OTC, P3H1, PACS2, PAFAH1B1, PAH, PANK2, PAPSS2, PARS2, PAX4, PC, PCCA, PCCB, PCDH12, PCDH15, PCDH19, PCK1, PCK2, PCLO, PDE2A, PDE6A, PDE6B, PDGFRB, PDHA1, PDHB, PDHX, PDK3, PDX1, PDYN, PET100, PEX1, PEX10, PEX12, PEX13, PEX14, PEX16, PEX2, PEX26, PEX3, PEX5, PEX6, PEX7, PFKM, PGAP1, PGK1, PGM1, PHGDH, PHIP, PHKB, PHKG2, PHYH, PIGB, PIGC, PIGG, PIGL, PIGM, PIGN, PIGO, PIGP, PIGQ, PIGT, PIGV, PIGW, PIK3AP1, PIK3CA, PIK3R2, PINK1, PITRM1, PKD1L1, PKD2, PKHD1, PLA2G6, PLAA, PLCB1, PLCG2, PLD1, PLEKHG2, PLOD1, PLOD2, PLXNA1, PLXNA2, PMM2, PNKD, PNKP, PNP, PNPLA6, PNPLA8, PNPT1, POLG, POLR1A, POLR1C, POLR3A, POLR3B, POMC, POMGNT1, POMK, POMT1, POMT2, PPOX, PPP1R12A, PPP1R15B, PPP2R5D, PPP3CA, PRDM8, PREPL, PRF1, PRICKLE2, PRIMA1, PRKCSH, PRKDC, PRMT7, PRODH, PROKR2, PROP1, PRRT2, PRSS12, PRUNE1, PSAP, PSAT1, PSEN1, PSMB8, PSPH, PTCH1, PTCH2, PTPN23, PUS1, PUS3, PYGL, PYGM, QDPR, QRSL1, RAB3GAP2, RAD21, RAI1, RANBP2, RAPSN, RARS1, RARS2, RBCK1, RBFOX1, RBM8A, RBPJ, RELN, RERE, RFT1, RFX6, RHOBTB2, RIMS1, RIN2, RMND1, RNASEH1, RNASEH2A, RNASEH2B, RNASEH2C, RNF216, RORB, RPGRIP1L, RPIA, RPS6KC1, RRM2B, RSPO1, RTTN, RUSC2, RXYLT1, SACS, SAMD11, SAMHD1, SARS2, SCARB2, SCN1A, SCN1B, SCN2A, SCN3A, SCN4A, SCN5A, SCN8A, SCN9A, SCO1, SCO2, SCP2, SDHA, SDHB, SDHC, SDHD, SEC23A, SEC24D, SELENON, SEMA4A, SEPSECS, SERPINA1, SERPINI1, SETBP1, SETD5, SGCE, SGSH, SH3TC2, SHH, SI, SIK1, SIN3A, SLC10A7, SLC12A2, SLC12A3, SLC12A5, SLC13A3, SLC13A5, SLC16A1, SLC17A5, SLC18A2, SLC19A1, SLC19A2, SLC19A3, SLC20A2, SLC22A5, SLC24A1, SLC25A1, SLC25A12, SLC25A15, SLC25A19, SLC25A20, SLC25A3, SLC25A42, SLC26A2, SLC27A5, SLC2A2, SLC2A9, SLC30A10, SLC33A1, SLC34A3, SLC35D1, SLC37A4, SLC39A8, SLC3A1, SLC46A1, SLC52A2, SLC52A3, SLC6A1, SLC6A19, SLC6A3, SLC6A5, SLC6A8, SLC6A9, SLC7A13, SLC7A7, SLC9A6, SMARCA4, SMARCAL1, SMARCC2, SMC1A, SMC3, SNAP29, SNIP1, SNRPB, SNX27, SON, SOX2, SOX9, SPAST, SPECC1L, SPG11, SPG7, SPR, SPRY4, SPTAN1, SPTBN2, SQSTM1, SRA1, SRD5A3, ST3GAL3, STAG1, STAG2, STAMBP, STAR, STAT1, STIL, STXBP1, STXBP2, SUCLA2, SUCLG1, SUCLG2, SUGCT, SUMF1, SUOX, SURF1, SYNE1, SYNE2, SYNGAP1, SYNJ1, SYT2, SZT2, TACO1, TACR3, TAF2, TANGO2, TARS2, TAT, TBC1D24, TBCD, TBCK, TCN2, TDRD9, TECPR2, TELO2, TFAP2A, TGFB2, TGIF1, TH, THAP11, TIMM50, TMEM106B, TMEM138, TMEM165, TMEM216, TMEM260, TMEM67, TMEM70, TMTC3, TNK2, TOE1, TOP3A, TPI1, TPP1, TRAP1, TRAPPC11, TRAPPC12, TRAPPC9, TREX1, TRIM32, TRIOBP, TRIP11, TRIT1, TRMT10A, TRMT10C, TRMT5, TRMU, TRRAP, TSC1, TSC2, TSEN54, TSFM, TSPYL1, TTBK2, TTC19, TTPA, TUBA1A, TUBB2A, TUBB4A, TUBB8, TUBGCP6, TUFM, TUSC3, TYMP, TYR, UBA5, UBE3A, UBE3B, UBE4A, UCP2, UGP2, UGT1A1, UNC13D, UNC80, UPB1, UQCRB, UQCRC2, UQCRQ, UROD, USH1C, USH2A, USP7, VARS2, VCP, VLDLR, VMA12, VMA22, VPS11, VPS13A, VPS13B, VPS13D, VPS33A, VPS33B, VRK1, VWF, WDR11, WDR62, WDR73, WNT10A, WNT9B, WWOX, XDH, XPA, XPNPEP3, XPR1, YME1L1, YWHAE, ZBTB20, ZEB2, ZFYVE26, ZIC2, ZMIZ1, ZNF143, ZNF335, ZNF423, ZSWIM6
